Paper: PMC11236323
Gene lists read by software from the paper's tables and supplementary files (Rummagene). Names were converted to human gene symbols, whatever the organism studied; row order is not kept.

Column: aging-16-205935-s001.docx-0-Gene_symbol
Genes (245): PLK2, MDK, KLK2, LTB, BTG2, NDRG1, CALD1, CKB, LIMA1, VSIG2, S100A4, NRARP, PLPP2, B4GALT1, ZFP36L2, NCOA7, EPHX1, TM4SF1, JUN, IER5, MPZL2, PSCA, SLC14A1, GLUL, TNFSF15, PPP1R1B, KLF2, C19orf33, TKT, CFH, NME4, DDIT4, SLC45A3, MSMB, MT1G, ATP2B1, RDH10, PMEPA1, MEIS2, SCUBE2, CAV2, PHLDA2, H2AJ, MYOF, HSP90AA1, NET1, NINJ1, IGFBP3, JUNB, LXN, AZGP1, KRT13, GPRC5C, PLAT, HNMT, SCGB1A1, FCGRT, CTSS, SDC4, HSD17B13, CLU, ASS1, ETS2, MAFF, GPRC5A, SOX9, SPARCL1, EMP1, DSP, HPGD, MESP1, NCOR2, LTF, PLPP1, APOE, ID3, CFD, GAS6, TRPM8, C1orf56, CREB3L1, S100A6, PBX1, INTS6, TUBA1A, H4C3, VEGFA, CXADR, PDE4D, RDH11, PDZK1IP1, MARCKS, DBI, IRF1, MACC1, SMIM22, DNAJB1, PIGR, CD82, NR4A2, SMS, TFF1, HBA2, FAM3D, PDLIM1, PLSCR1, C1orf21, ALOX15B, IL18, SORD, CD81, FOSB, LAMB3, GMNN, TFRC, SRGN, CX3CL1, SOCS3, IER5L, S100A2, H2AC6, ARG2, CD55, DUSP1, MID1IP1, CCND1, PLA2G2A, CEMIP2, TSPAN13, TOB1, CRYAB, ACTB, CLDN7, NEFH, TIMP1, ELF3, IL32, KLF5, LGALS3BP, CYP4B1, SDC1, HBB, S100P, MGP, SCGB3A1, CRIM1, CTSH, ZC3H12A, HBA1, TCIM, ENAH, MT1E, SERPINB1, ACP3, TNFRSF12A, BIRC3, KRT23, EPCAM, TNFAIP2, UGCG, TUBA4A, KDM6B, ARRDC3, ITGA2, AQP3, TRIM29, DSC3, MX1, TFCP2L1, ZFP36, TMPRSS2, APP, KLF6, KLK4, DUSP4, ETV3, KRT19, LCN2, CPE, CXCL1, CD69, KRT7, HBEGF, DMKN, CRABP2, GDF15, TFF3, REL, WEE1, CMYA5, HLA-DMA, BASP1, TSPYL2, SEC11C, LMO4, BCL11A, GADD45B, OVOL1, CDKN1A, CEACAM1, FOS, OLFM4, RORA, S100A16, STEAP2, TSC22D2, GBP2, DUSP2, ARL4C, F3, CD59, NKX3-1, NFKBIA, LMNA, GABRE, CYB5A, CCL5, PPP1R15A, EHD4, CXCR4, KLK3, TENT5A, ZFP36L1, MT2A, SNCG, S100A14, MGST2, IER2, TMSB15A, PYCARD, CP, S100A9, RHOV, IDH1, MMP7, FOXQ1, SELENBP1, DUSP5, INSR, CLDN3, IFITM3, ZNF532, MECOM, RND3, RAB3B
